Paper: PMC5000670
Gene lists read by software from the paper's tables and supplementary files (Rummagene). Names were converted to human gene symbols, whatever the organism studied; row order is not kept.

Column: ijms-17-01272.nxml--Clear_Cell
Caption: expressions of the samples in each dataset were rescaled to cumulative proportion before integration. **Table 5**  The top 100 up- and down-regulated differentially expressed genes of the four EOC subtype groups. The genes were ranked by their p valuesGeneC14orf2COX6B1TRIAP1RBX1CGRRF1LSM6COX5ATIMM8BSNX6IER3IP1MGST2METTL5MRPS14JMJD6NOP10NFU1PIGPITGB3BPRNF139C19orf53SEC22BDDIT3NOSIPELP4ATP5G1C14orf1SDC4PDCD10CCDC25NOC3LSDHDFAM96BDCTPP1MRPS35PPP1CBATICMRPS33RAB32MYL6BEIF2S1SGCBSNAPC5ZZZ3PSMB3CISD1RTN3TMED3CCDC59POLR2LFAM53CGOLPH3LNDUFA13DUSP22BET1SEH1LAMD1RALBPLEKHA1KIAA1598GGCTMAGOHTBPL1TSPAN31BTN3A2MEA1NUP37NXNADNP2EDEM1S100A6FIS1RAB11FIP2PPP1R8NIPA2PNPOUBE2L6ENY2RBMX2NME4TSNKPNA6COMMD8ASH1LPEX11BMKKSDUSP11ZMYND11GCSHMED7C1orf54TSPOACVR2AGRSF1POLR2HTHYN1UBE2V2HMGCLCSRP2GPN3YIPF1
Genes (98): ABCA8 AHNAK AKT3 ALCAM ANTXR1 ANXA6 AOX1 ARMCX1 BAMBI BEX1 BNC2 C1S CALD1 CAPN2 CAV1 CAVIN3 CDH11 CFH CLDN11 CLIP4 CYBRD1 DAB2 DCN DDR2 DKK3 EIF3F EMP3 FBN1 FBXL7 FHL1 FLRT2 FSTL1 FZD7 GALC GAS1 GFPT2 GLT8D2 GSDME HEG1 HNRNPA1L2 HOXC6 HUWE1 IFFO1 IGFBP5 IGFBP6 IL6ST KLF2 LXN MAGEH1 MAST4 MEIS2 MYLK NAP1L3 NDN NFIB NR3C1 NT5E OLFML1 PDGFD PDGFRA PLSCR4 PMP22 PRNP PROCR PROS1 PTGIS PTPRO RAB8B RGL1 RGS2 RGS4 RNASE4 ROBO1 RPL10 RPL13 RPL21 RPS14 RPS28 SALL2 SELENOP SEMA3C SERPINE2 SH3BP4 SPOCK1 ST3GAL5 SULF1 TACC1 TCEAL2 TCF7L2 TIPARP TPM1 TSPAN5 TXNRD1 VAPA ZBED5 ZCCHC24 ZFPM2 ZMIZ1

Column: ijms-17-01272.nxml--Mucinous
Genes (99): ACTG1 ALDH9A1 ANP32B ANXA5 ATP5MG ATP6V0E1 BTF3 CAMLG CCNI CIRBP COX6C COX7C COXFA4 DPYSL2 DSTN EEF1A1 EEF1G EIF1 EIF3E EIF3L ESD FAU FHL2 FTL GABARAPL2 HINT1 HSP90AA1 HSPA8 ITM2B LEPROT LTA4H MTCH1 MYL6 OAT PCNP PLS3 RAC1 RACK1 REEP5 RPL10A RPL13A RPL17 RPL18 RPL23 RPL23A RPL24 RPL27 RPL27A RPL3 RPL30 RPL31 RPL32 RPL34 RPL35A RPL36 RPL36AL RPL39 RPL41 RPL5 RPL6 RPLP2 RPS11 RPS12 RPS13 RPS15 RPS16 RPS17 RPS18 RPS2 RPS20 RPS24 RPS26 RPS27 RPS27A RPS27L RPS3A RPS4X RPS6 RPSA RRAGA SEC31A SGK1 SLC25A3 SNX3 SRP14 ST13 TCEAL4 TIMP2 TMSB10 TMSB4X TOMM7 TPT1 UBA52 UBB UBC UQCRQ UROD YPEL5 YWHAQ

Column: ijms-17-01272.nxml--Unnamed_5
Genes (100): AKT3 ALDH1A2 ALDH1A3 AMIGO2 ANTXR1 AOX1 APPBP2 ARMCX1 ATP10D ATP8B2 BAMBI BEX1 BNC2 CAV1 CAV2 CAVIN1 CAVIN3 CBX7 CFH CLDN11 CLIP4 COL16A1 CRIM1 CYBRD1 DAPK1 DDR2 EIF3F ELP1 EMP3 FBN1 FLRT2 FZD7 G0S2 GFPT2 GLT8D2 GNAI1 GPR137B GPRASP1 GSDME GSTM3 HEG1 HOXC6 IFFO1 IGFBP5 IGFBP6 LAMA4 LXN MAGEH1 MCC MEIS2 MYLK NAP1L3 NDN NT5E OLFML1 OPTN PAPSS2 PDGFD PDGFRA PDGFRL PLSCR4 PMM1 PMP22 PRKAR2B PRNP PROCR PROS1 PSD3 PTGIS RAB8B RBPMS RGS2 RGS4 RPL27 RPL39 RPL41 RPLP2 RPS11 RPS13 RPS28 SERPINE2 SGCE SGK1 SPOCK1 ST3GAL5 STAT2 SULF1 TACC1 TBL1X TCEAL2 TGFB1I1 TGFBR2 TIMP2 TRPC1 TSPAN5 UROD VCL ZCCHC24 ZFP36L1 ZFPM2

Column: ijms-17-01272.nxml--Unnamed_7
Genes (100): ADH5 ALDH9A1 ANXA5 ATF4 ATP5MJ ATP5PF CAMLG CCNG1 CD99 COX6C COX7A2 COXFA4 CTNNAL1 CYB5R3 DPYSL2 DSTN DYNLL1 EID1 EIF3E ERH FAU FHL2 FTH1 FTO GABARAP GABARAPL2 HNRNPK HSP90AA1 HTRA1 ISCU ITM2B KLHDC2 LAMP1 LAPTM4A LDHA LEPROT LSM14A LTA4H MORF4L1 MTCH1 MXI1 MYL6 NCOA4 NDUFA1 NEK7 NPC2 NPTN OAT PALLD PARK7 PGAM1 PGM1 PLS3 PNRC2 PSAP PTGES3 RAC1 RACK1 REEP5 RPL10A RPL15 RPL23 RPL27A RPL30 RPL32 RPL34 RPL35 RPL36 RPL36AL RPL37 RPL6 RPL8 RPS15 RPS18 RPS24 RPS26 RPS27 RPS27A RPS27L RRAGA SEC11A SEC31A SKP1 SLC25A3 SPCS1 SRP14 ST13 TAX1BP3 TCEAL4 TM2D3 TMSB10 TMSB4X TOMM7 UBA52 UBB UQCRQ UXT YPEL5 YWHAQ ZFAND5

Column: ijms-17-01272.nxml--Unnamed_9
Genes (100): AKT3 AMIGO2 ANTXR1 AOX1 ARL3 ARMCX1 ATP5F1A BAMBI BEX1 BNC2 BNIP3 C1S CAPN2 CAVIN3 CCT8 CFH CLDN11 CLIC4 CLIP4 CTSF CTSK CYBRD1 DDR2 DYRK1A EIF3F EMP3 FBN1 FLRT2 FOXJ3 FYCO1 FZD7 GALC GFPT2 GSDME HEG1 IFFO1 IGFBP5 IGFBP6 LDOC1 MAGEH1 MAP4 MYH10 MYLK NDN PDGFD PLSCR3 PLSCR4 PMP22 PRNP PTGIS RBPMS RGL1 RHOQ RNF38 ROBO1 RPL10A RPL15 RPL27 RPL27A RPL30 RPL32 RPL34 RPL39 RPL41 RPL6 RPLP2 RPS11 RPS13 RPS15 RPS18 RPS27 RPS27A RPS28 SALL2 SDC2 SEMA3C SERPINE2 SERPING1 SGCE SGK1 SMARCA1 SPOCK1 ST3GAL5 STAT2 SULF1 TCEAL2 TGFB1I1 TNS3 TOMM7 TSPAN5 TUBA1A UBB UROD VCL ZCCHC24 ZFAND5 ZFP36L1 ZFPM2 ZMIZ1 ZNF532

Column: ijms-17-01272.nxml--Unnamed_11
Genes (100): ADH5 AFF1 ALDH9A1 ANXA5 ARF4 ATF4 ATP5MJ BTG1 CAMLG CCNG1 CD99 COX6C COX7A2 COXFA4 CRIM1 CRTAP CTNNAL1 DPYSL2 DSTN DYNLL1 EID1 EIF3E ERH FAU FHL2 FTH1 FTO GABARAP GABARAPL2 HNRNPK HSP90AA1 HTRA1 IMPDH2 ISCU KLHDC2 LAMP1 LAPTM4A LDHA LEPROT LEPROTL1 LSM14A LTA4H LXN MEIS2 MORF4L1 MTCH1 MXI1 MYL6 NDUFA1 NPC2 NPTN OAT PALLD PDLIM1 PGM1 PLS3 PNMA1 PNRC2 PSAP PTGES3 RACK1 RASA1 REEP5 RNF11 RPL23 RPL35 RPL36 RPL36AL RPL37 RPL8 RPS24 RPS26 RPS27L RRAGA RWDD1 SCARB2 SEC11A SEC31A SELENOW SH3BGRL SKP1 SLC25A3 SPARC SPCS1 SRP14 ST13 STX12 TAX1BP3 TCEAL4 TCF25 TERF2IP TIMP1 TMSB10 TMSB4X UBA52 UQCRQ UXT VAMP3 YPEL5 YWHAQ

Column: ijms-17-01272.nxml--Unnamed_13
Genes (100): ADH5 AFF1 ALDH1A3 ALDH9A1 AMIGO2 ANXA5 AOX1 APPBP2 ATP10D BAMBI CALB2 CAMLG CAPN2 CAV2 CAVIN3 CLIP4 COX6C COX7A2 CUL3 CYBRD1 DAPK1 DIRAS3 DNAJB9 DPYSL2 DSTN EHBP1 EIF3F ELP1 EMP3 EPCIP ERH FGF2 FHL2 FLRT2 FOXO1 FSTL1 FTO GALC GBE1 GFPT2 GHR GPR176 GPRASP1 GSDME HAS1 HOXC6 HTRA1 IGFBP6 JAM3 KLF2 LDHA LEPROTL1 LRRC49 LXN MAPRE2 MCC ME1 MSRB2 NDN NDUFA1 NT5E PAPSS2 PDGFD PLS3 PLSCR4 PMP22 PTGIS RAP1B REEP1 RGL1 RPL23 RPL27A RPL36 RPL37 RPS11 RPS18 RPS26 RRAGA SDC2 SEC11A SEMA3C SERPINE2 SGK1 SLC25A3 SPCS1 SPOCK1 ST3GAL5 TBC1D4 TCF21 TFPI TIMP2 TRPC1 TSPAN5 TUBA1A UROD VCL VGLL3 VLDLR YPEL5 ZFPM2

Column: ijms-17-01272.nxml--Unnamed_15
Genes (100): ACVR2A ADNP2 AMD1 ASH1L ATIC ATP5MC1 ATP5MJ BET1 BTN3A2 C19orf53 C1orf54 CCDC25 CCDC59 CGRRF1 CIAO2B CISD1 COMMD8 COX5A COX6B1 CSRP2 DCTPP1 DDIT3 DUSP11 DUSP22 EDEM1 EIF2S1 ELP4 ENY2 ERG28 FAM53C FIS1 GCSH GGCT GOLPH3L GPN3 GRSF1 HMGCL IER3IP1 ITGB3BP JMJD6 KPNA6 LSM6 MAGOH MEA1 MED7 METTL5 MGST2 MKKS MRPS14 MRPS33 MRPS35 MYL6B NDUFA13 NFU1 NIPA2 NME4 NOC3L NOP10 NOSIP NUP37 NXN PDCD10 PEX11B PIGP PLEKHA1 PNPO POLR2H POLR2L PPP1CB PPP1R8 PSMB3 RAB11FIP2 RAB32 RALB RBMX2 RBX1 RNF139 RTN3 S100A6 SDC4 SDHD SEC22B SEH1L SGCB SHTN1 SNAPC5 SNX6 TBPL1 THYN1 TIMM8B TMED3 TRIAP1 TSN TSPAN31 TSPO UBE2L6 UBE2V2 YIPF1 ZMYND11 ZZZ3
